Paper: PMC6233883
Source: Rummagene, which extracts columns of genes from supplementary tables. Genes are given as human symbols even where the study used another organism, and not in the table's order.

Column: v1.xml-Table_1-Gene
Genes (5): CDH13, DRD4, HTR1B, SNAP25, TPH2
